Gene lists read by software from the paper's tables and supplementary files (Rummagene). Names were converted to human gene symbols, whatever the organism studied; row order is not kept.

Genes (5): ADH4, ANXA10, FTCD, JCHAIN, S100A9
Column: mmc1.docx-0-Unnamed_0

Paper: PMC12056780
